Paper: PMC8962298
Source: Rummagene, which extracts columns of genes from supplementary tables. Genes are given as human symbols even where the study used another organism, and not in the table's order.

Column: biomedicines-10-00389.nxml--Symbol
Caption: secondary PPI network, CytoNCA was used by applying the “Betweenness” and “Degree” centrality algorithms. **Table 2**  List of hubs of the secondary PPI network according to “Betweenness” and “Degree” algorithms from CytoNCAAPOEAPOA1APOC2APPAPOA2APOC1APOBCLUAPOC3PLTPCETPHPAPOA4APOC4APOA5
Genes (15): APOC2, APOC4, PLTP, APOA5, APP, CLU, APOC1, APOB, APOA2, CETP, APOA4, APOA1, HP, APOE, APOC3
